Paper: PMC3449133
Gene lists read by software from the paper's tables and supplementary files (Rummagene). Names were converted to human gene symbols, whatever the organism studied; row order is not kept.

Column: IJAD2012-703871.nxml--Marker
Caption: probability distribution (CV= standard deviation/mean), for each marker (run only once) are shown in **Table 1**  Coefficient of variation by markerTNFalphaA1AIL8CRPIL-1raIL10
Genes (5): IL10, CXCL8, SERPINA1, IL1RN, CRP
